Paper: PMC7680157
Source: Rummagene, which extracts columns of genes from supplementary tables. Genes are given as human symbols even where the study used another organism, and not in the table's order.

Column: copd-15-2967.nxml--Gene
Caption: 2 (PELI2, on chromosome 14). Unfortunately, these SNPs did not reach statistical genome-wide significance (**Table 5**)  Association Results for the Top 10 Selected SNPs with Never Smoker Among Early COPD Compared with Those in Control After Propensity Score Matching Using Age, Sex, and BMITLE1PELI2NFKBIL1LINGO2TBL1XR1CACNA2D2LOC100287290HTR1BLINC00264
Genes (7): TLE1, TBL1XR1, CACNA2D2, LINGO2, HTR1B, PELI2, NFKBIL1
